Source: Rummagene, which extracts columns of genes from supplementary tables. Genes are given as human symbols even where the study used another organism, and not in the table's order.

Genes (24): ACAA2 ACAT2 ADK ALDH9A1 ARG1 CAT CBR1 CPOX ETHE1 FH FTL GALK1 GATM HIBADH IVD PC PDIA3 PFN1 PRDX3 PRDX6 PSMA2 TST UGP2 UPB1
Column: joe-234-129.nxml--Gene_name
Caption: and 20 spots for the pp period by mass spectrometry and data base search (**Table 1**)  Quantity of liver protein spots differentially expressed between the P1 and P2 period of ante-partum and post-partum heat-stressed but not pair-fed cowsARG1IVDHIBADHAGATUPB1PSMA2CPOXFTLALDH9A1UGP1GALK1–ADKCBR1CATACAA2ACAT2GPDHSHMTPCFHREG1SDHPFN1PDIA3PRDX6PRDX3TSTETHE1

Paper: PMC5516449
